Source: Rummagene, which extracts columns of genes from supplementary tables. Genes are given as human symbols even where the study used another organism, and not in the table's order.

Genes (102): ABCB1, ABCC1, ABCG2, ANGPT2, APC, APOE, AREG, BAX, BCL2, BCL2L11, BIRC5, CAV1, CCND1, CCR7, CD274, CDH17, CDKN2A, CDX2, CLDN18, CLDN3, CLDN4, CLDN7, CXCR4, DAPK1, DHFR, DPYD, DSG2, DUT, E2F1, EGF, EGFR, ERBB2, ERBB3, ERCC1, EREG, ESR1, EZH2, FAS, FGFR2, FPGS, GADD45A, GGH, GZMA, HDAC1, HGF, HPSE, IGF1R, IGF2, INHBA, ITGB3, JAK2, KDR, LDHA, LGALS4, LGR5, MAPT, MGMT, MIA, MLH1, MMP10, MMP11, MMP14, MMP2, MMP7, MMP9, MSI1, MST1R, MTHFR, MUC13, MUC2, NANOG, OLFM4, PDCD1LG2, PDGFRB, PECAM1, PIK3CA, PLA2G2A, PLAU, PROM1, PTEN, PTGS2, REG4, RRM1, RRM2, RUNX3, SEC11A, SEMA3B, SIRT1, SPARC, TGFA, THBS1, TM9SF3, TOP1, TOP2A, TSPAN8, TYMP, UMPS, UPP1, VCAM1, VEGFA, VSNL1, ZDHHC14
Column: 41598_2022_12439_MOESM11_ESM.docx-0-Gene
Caption: not sufficiently accurate when the bootstrap 0.632 + estimator was used (0.7083) (Supplementary Table **S3**)  Supplementary Table S3

Genes (101): ABCB1, ABCC1, ABCG2, ANGPT2, APC, APOE, AREG, BAX, BCL2, BIRC5, CAV1, CCND1, CCR7, CD274, CDH17, CDKN2A, CDX2, CLDN18, CLDN3, CLDN4, CLDN7, CXCR4, DAPK1, DHFR, DPYD, DSG2, DUT, E2F1, EGF, EGFR, ERBB2, ERBB3, ERCC1, EREG, ESR1, EZH2, FAS, FGFR2, FPGS, GADD45A, GGH, GZMA, HDAC1, HGF, HPSE, IGF1R, IGF2, INHBA, ITGB3, JAK2, KDR, LDHA, LGALS4, LGR5, MAPT, MGMT, MIA, MLH1, MMP10, MMP11, MMP14, MMP2, MMP7, MMP9, MSI1, MST1R, MTHFR, MUC13, MUC2, NANOG, OLFM4, PDCD1LG2, PDGFRB, PECAM1, PIK3CA, PLA2G2A, PLAU, PROM1, PTEN, PTGS2, REG4, RRM1, RRM2, RUNX3, SEC11A, SEMA3B, SIRT1, SPARC, TGFA, THBS1, TM9SF3, TOP1, TOP2A, TSPAN8, TYMP, UMPS, UPP1, VCAM1, VEGFA, VSNL1, ZDHHC14
Column: 41598_2022_12439_MOESM10_ESM.docx-0-Unnamed_0
Caption: significant as predictive biomarkers of sequential paclitaxel treatment for all three endpoints (Supplementary Table **S2**)  Supplementary Table S2

Genes (101): ABCB1, ABCC1, ABCG2, ANGPT2, APC, APOE, AREG, BAX, BCL2, BIRC5, CAV1, CCND1, CCR7, CD274, CDH17, CDKN2A, CDX2, CLDN18, CLDN3, CLDN4, CLDN7, CXCR4, DAPK1, DHFR, DSG2, DUT, E2F1, EGF, EGFR, ERBB2, ERBB3, ERCC1, EREG, ESR1, EZH2, FAS, FGFR2, FPGS, GADD45A, GGH, GZMA, HDAC1, HGF, HPSE, IGF1R, IGF2, INHBA, ITGB3, JAK2, KDR, LDHA, LGALS4, LGR5, MAPT, MET, MGMT, MIA, MLH1, MMP10, MMP11, MMP14, MMP2, MMP7, MMP9, MSI1, MTHFR, MUC13, MUC2, NANOG, OLFM4, PDCD1LG2, PDGFRB, PECAM1, PIK3CA, PLA2G2A, PLAU, PROM1, PTEN, PTGS2, REG4, RRM1, RRM2, RUNX3, SEC11A, SEMA3B, SIRT1, SPARC, TGFA, THBS1, TIMP1, TM9SF3, TOP1, TOP2A, TSPAN8, TYMP, UMPS, UPP1, VCAM1, VEGFA, VSNL1, ZDHHC14
Column: 41598_2022_12439_MOESM14_ESM.docx-0-ID
Caption: of each gene carried out using DAVID 6.7 (https://david-d.ncifcrf.gov/), is outlined in Supplementary Table **S6**  Supplementary Table S6

Paper: PMC9123164
